Paper: PMC3388157
Gene lists read by software from the paper's tables and supplementary files (Rummagene). Names were converted to human gene symbols, whatever the organism studied; row order is not kept.

Column: v1.xml-Table_1-Unnamed_1
Genes (12): DRD4, BDNF, ADORA2A, MANEA, CSNK1E, DRD2, FAAH, OPRM1, DBH, COMT, TPH2, MAOA

Column: v1.xml-Table_2-Unnamed_1
Genes (15): GSTT1, SNCA, GABRG2, SOD2, FZD3, NQO2, PICK1, SLC22A3, GRM2, DTNBP1, PDYN, GSTM1, PROKR2, CES1, GSTP1
